Source: Rummagene, which extracts columns of genes from supplementary tables. Genes are given as human symbols even where the study used another organism, and not in the table's order.

Genes (10): RPS13, RPS15, RPS16, RPS17, RPS18, RPS19, RPS20, RPS21, RPS23, RPS24
Column: im5c00295_si_001.pdf-0-Page_s

Paper: PMC13625697
